Paper: PMC4784399
Gene lists read by software from the paper's tables and supplementary files (Rummagene). Names were converted to human gene symbols, whatever the organism studied; row order is not kept.

Column: 12859_2016_Article_952.nxml--human_Protein
Caption: existing literature and found some evidence where those predicted interactions are supported. Among them, **2**  Predicted interactions supported by existing literatureITGA4MX2EBAG9ERGIC3HNRNPKSNRPESUMO2BANF1HLA-AMSNTOP1XBP1CD63CASP8AP2H2AFZSOD1ELAVL1LGALS3BPPDHA1MAP2K2NEDD8VAMP3CD69HLA-GSEMA4D
Genes (25): BANF1 CASP8AP2 CD63 CD69 EBAG9 ELAVL1 ERGIC3 H2AZ1 HLA-A HLA-G HNRNPK ITGA4 LGALS3BP MAP2K2 MSN MX2 NEDD8 PDHA1 SEMA4D SNRPE SOD1 SUMO2 TOP1 VAMP3 XBP1
